Source: Rummagene, which extracts columns of genes from supplementary tables. Genes are given as human symbols even where the study used another organism, and not in the table's order.

Genes (30): ADAMTS7 ENOX2 CD300A OC90 KCNK17 DNAH17 TCHH SRRD SLC30A1 NVL DRC5 TNS3 SCRN3 FASTKD3 ARRDC2 KCNK16 EEIG2 DHX37 EME1 AKAP6 MICAL1 CBR4 MTERF2 OTULIN DTL SLX4 PHLDB1 MAPK13 CACNA1S HPS4
Column: 12864_2018_4444_MOESM8_ESM.xlsx-Additional_File_8-Unnamed_3
Caption: SNPs were found within selection signature regions, and they represented 39 genes (Additional file **8**)  An excel file with the intolerant SNPs located within genes under selection (top 1%). (XLSX 11 kb)

Genes (365): BRD1 PDE3A AFMID TFIP11 ZMIZ1 NINJ2 SNTG1 CNTNAP5 NUP37 BTBD9 ITPR2 NEK7 DNAH9 SLC4A10 NCAM1 SPATA17 VTN CD44 FOXP2 RNF217 ARID1B AJM1 IKZF1 ELF3 SLC46A1 CACNA1S PPP1R9A PRKAG3 TFEC MORF4L1 CHAD MSH4 RAB5A RCOR3 BRPF3 TLK1 DNAAF11 EHF XYLT2 PEX11G TRAF5 LRRC41 ELAC2 POLDIP2 RAD54L CNIH3 MAPK14 TMEM169 LRFN2 KCNK16 ACOT13 VAT1L FTO NPTX1 DRC5 ADAMTS7 SAMD3 EFCAB14 SRRD PDE3B ANKFN1 DAAM2 MICAL1 NUP85 ADORA2B CLPS DEUP1 TTC19 WDR20 RIC8B GRIK2 PLOD2 GLP1R YTHDC1 NOS1 AP3M1 ANKRD40 TIPE1 AHRR MDGA1 KCNG3 LUC7L3 PRICKLE2 MAPK13 DIABLO MEGF11 IGFBP2 TTLL4 FZD10 SUSD4 DPP9 TNS3 NRXN3 DPH6 CACNA2D4 KIF6 BPIFC IL1R1 CHN1 SUPT7L SPOCK1 PGS1 SOCS3 EPB41L2 EML1 SLC26A8 POLR3B CBR4 SUPT6H TDP2 NOL4 MAN1B1 DLAT PHKB PAH CLEC3A GPR37L1 OPRK1 ANKRD13C EPC1 SARM1 ASPHD2 EFHB KCNAB1 TRAP1 CHMP1B PIM1 ERH SAXO5 HNF1A CACNA1G ADGRD1 ZBTB20 ENOX2 FHOD3 ARHGAP26 EFR3A ENO2 GPD2 FAT3 PHLDB1 CD300A MYOCD MEIS2 ATF2 ARHGAP5 LTBP1 RAB8A ABHD10 SLC35B3 MARK1 GADL1 MYCBPAP INSR ZNF438 CEP128 ERO1A TTN NR4A2 KIF12 TYR TIMP3 CAPN8 CFAP90 PLB1 MICU1 DNAH5 MOCOS NEK8 DIXDC1 MARCHF11 SPRY1 CA6 CLVS2 TMEM255B TTC12 DHX37 TJP1 RPL23A DDX59 CTH RPTOR RIMBP2 STX2 ATP1B3 B4GALNT3 SLC15A4 PECR ADCK1 VCL C7orf25 ARAP2 SERPINA12 FASTKD3 PSMA2 FPGT SLC39A9 KLHL28 PCDH7 ATPAF1 CYP27A1 CHST11 SHISA6 SCARB1 NVL PIK3C2G LPIN1 APOA5 IGF1R HHLA1 INPP4A GJD2 SOX11 SYN3 ADK MMRN2 CRISPLD1 MTRR PRKD1 MYC ADCY2 SNTG2 KCNMA1 LHX9 OTULINL CIB3 CTNND2 AP1M1 GLI3 APOA1 PHLDB2 SHLD2 ZRANB2 EML4 SLC13A2 ABCC3 PLEKHA7 XRCC5 GRB10 TRAF4 LRRC40 IFT38 TLCD1 LHFPL5 SCRN3 OPHN1 RIPOR2 SAYSD1 ARRDC2 DENND4A CTBP2 DENND1B ACSF2 HLF NCOR1 WASHC3 NEK2 SKP1 BLTP2 FOXN1 VIPR1 LRRC7 DAP BIN1 LONP2 TMEM132C NR5A2 TEAD3 NXT2 TNNI3K SCUBE3 DNM3 IRS4 SDF2 KIF21B ACVR2A MICAL3 ABAT ABTB3 MARCHF4 SRPK1 GPR155 STXBP5L AACS ACTC1 ACSL4 AKAP6 COX7A2L DNAH8 NR3C1 OTULIN ARL8A SLC30A1 ADCY9 PGAP1 KCNK17 EME1 MAP2K4 COL4A5 GPATCH2 PTPRK CDH12 GABBR2 SUMO2 CA10 BMAL1 ZSWIM7 SAMSN1 ROR1 DIO2 SIAH1 CAMSAP2 INTS7 PXDN PHF21B PCBD2 TULP1 NKAIN2 TXNDC16 PDE7B COL4A6 KHDRBS3 VMA12 NEGR1 TPO DTL LARGE1 CASKIN2 RABGGTB SLX4 PIWIL1 TENM2 TPM4 DSCAML1 SMPD2 PIGL BLTP1 LAMA2 GPR137C MMD SOX6 PTGER3 FBXO7 B3GNT4 DNAH17 CFLAR PTPN3 RAB37 ARL4C ASAP1 PLA2R1 ATP2A2 ZBBX RAB34 MRPL32 MTERF2 NSMCE2 HPS4 LRRC59 KCTD16 LGR6 RARB TBC1D22B TRAPPC12 LPGAT1
Column: 12864_2018_4444_MOESM5_ESM.xlsx-Additional_File_5-Unnamed_3
Caption: selection signature windows represented most of the chromosomes evaluated, except GGA16, 21, 22, 23, 2**5**  An excel file with the common putative genes under selection from SNP and INDEL based analyses. (XLSX 31 kb)

Paper: PMC5785814
